Source: Rummagene, which extracts columns of genes from supplementary tables. Genes are given as human symbols even where the study used another organism, and not in the table's order.

Genes (5): JAK1, JAK2, JAK3, POLQ, TYK2
Column: v1.xml-Table_3-Target

Paper: PMC13764033
